Source: Rummagene, which extracts columns of genes from supplementary tables. Genes are given as human symbols even where the study used another organism, and not in the table's order.

Genes (10): ATP5PF, F10, F11, F12, F2, F3, F5, F7, F8, F9
Column: IDRD_24_1250140.nxml--Formula; IDRD_24_1250140.nxml--Formula_name
Caption: Characterization results presented in (**Table 2**)  Post-compression characterization of risperidone liquisolid formulation tabletsF1F2F3F4F5F6F7F8F9F10F11F12F13F14F15

Paper: PMC8241109
